Paper: PMC13668626 (part 1 of 2)
Source: Rummagene, which extracts columns of genes from supplementary tables. Genes are given as human symbols even where the study used another organism, and not in the table's order.

Column: jci-136-204909-s141.xlsx-Fig_1E-All_Celltypes_Senescence_Gene_Expression; jci-136-204909-s141.xlsx-Fig_S2C-All_CM_Cellstates_Senescence_Gene_Expression; jci-136-204909-s141.xlsx-Fig_S2F-All_Cellstates_Senescence_Gene_Expression; jci-136-204909-s141.xlsx-Fig_S2I-All_Cellstates_Senescence_Gene_Expression; jci-136-204909-s141.xlsx-Fig_S2L-All_Cellstates_Senescence_Gene_Expression
Genes (213): AKT1 ESM1 PLAU CD9 SERPINE1 ATF2 GMFG PTGER2 C3 WNT16 EGR1 CXCL3 CDK2 IGFBP3 ANAPC15 UBE2E1 JUN UBA52 CDKN2B ANAPC4 CDKN2A PTBP1 CLU MMP2 MMP10 FGF1 IGFBP6 RELA MXD1 IGFBP4 CXCL2 TCF3 MAX CDKN1A CCL26 FZR1 MDM2 MAPK3 NGF NGFR CDK1 STAT5B NAP1L4 MMP9 JUND GEM IL7 FAS PAPPA HGF CCL7 VEGFC CSF2 IRS1 CCL24 CSF1 EGFR CTNNB1 PTK2B IL7R AREG NCOR1 MMP1 BDNF EHMT1 BMP6 UBB TNFRSF1B EPOR WNT2 TNFRSF11B PGF CDK4 CCNA2 CXCL8 CTSB SOD1 SCAMP4 IL1A CXCR2 ANGPT1 CCL3 RPS6KA2 CXCL10 ANG UBE2C HRAS HMGB1 TNF CDC23 CCL8 LMNB1 FOS IL1B CDKN2D ANAPC2 GH1 PRKCD UBE2S PDGFB RPS6KA3 STAT5A IGFBP5 PML EGF CYCS STAT3 CSF2RB RPS6KA1 IL6ST CCL16 CCL2 ANAPC7 FGF7 HDAC2 IL13 IGFBP2 PSEN1 CD55 CXCL1 CDC27 SERPINB4 INSR ACVR1B ICAM1 INHA NFKB1 CXCL12 IRS2 IL10 VGF MAPK1 CDC16 ANAPC11 CDC26 MMP3 RPS27A SELPLG ANAPC10 SEMA3F CCNA1 VEGFA TUBGCP2 TIMP2 AXL ANAPC5 CEBPB IL32 ITPKA MAPK7 ANAPC1 IGF1 RPS6KA5 PIN1 NRG1 CDKN2C CCL4 EREG CDKN1B FGF2 TNFRSF1A IL15 CDK6 VENTX SERPINE2 EHMT2 MAP3K5 STK11 CCL5 PTEN BEX3 PECAM1 ETS2 TFDP1 ANGPTL4 UBE2D1 MMP14 IQGAP2 UBC MIF SIN3A KITLG PTGES IL2 PIK3CB LCP1 TAF1 TNFRSF10C PIGF BMP2 IGF2 IL6 EDN1 MYC CCL13 IGFBP7 TOP2A IL18 IGFBP1 DKK1 PLAUR ITGA2 GDF15 CCL3L1 ANAPC16 CXCL16 ICAM3 SPX MMP13 SPP1 PLAT CCL20 MMP12

Column: jci-136-204909-s141.xlsx-Fig_S1E-Senescence_Gene_Total_Expression_chemo_adult
Genes (210): PAPPA PTGER2 CDC26 EGFR UBB CTNNB1 PTBP1 CDKN2D TCF3 CXCL3 ANAPC1 MMP14 DKK1 PECAM1 CCNA1 ACVR1B NGF PSEN1 CSF2RB CDKN2A CSF1 MMP12 SERPINE2 CDC23 EHMT1 IGFBP7 EPOR ANAPC7 IL6 LCP1 PIGF RPS27A ETS2 VEGFA CCL16 PTK2B EDN1 IL1A VGF RELA FGF1 CCL7 TUBGCP2 IGFBP1 ANAPC2 FOS CD9 SEMA3F MAPK3 CCL26 ESM1 PTEN MXD1 PLAU SCAMP4 MMP9 MMP2 CXCL10 CXCR2 NGFR IGFBP6 SPP1 CCL5 GEM GDF15 STK11 IL1B EHMT2 AXL STAT3 CDKN2B RPS6KA1 CDC27 IL7R EGR1 CDKN1B MAX ICAM3 INHA IL18 PRKCD NAP1L4 UBA52 CCL24 MMP1 IRS2 UBE2D1 MDM2 NFKB1 UBE2C ANAPC4 ANAPC11 TIMP2 VEGFC MYC CDK6 CCL3L1 ANG IGFBP2 CCL8 PML IL10 IL13 SPX TNF GMFG MAPK7 IL2 CDK2 SERPINB4 SERPINE1 PGF CCNA2 RPS6KA5 IGFBP4 WNT2 PLAUR IGF2 TAF1 HGF CXCL2 ANGPT1 CCL2 IQGAP2 CCL13 BMP6 FZR1 TFDP1 JUND TNFRSF1A TOP2A LMNB1 FGF7 ITPKA UBC BEX3 ITGA2 CCL20 CDK4 UBE2S CLU IGFBP3 JUN CSF2 RPS6KA3 MIF ANAPC16 IGF1 CDK1 CTSB FAS CXCL8 SELPLG CDKN2C ICAM1 ANAPC15 CXCL12 VENTX KITLG SOD1 SIN3A IL6ST CXCL16 CCL3 PDGFB CCL4 IGFBP5 AREG CDKN1A CXCL1 MAPK1 IRS1 CYCS PIK3CB STAT5A ATF2 STAT5B EGF AKT1 HRAS GH1 NCOR1 PIN1 ANAPC10 UBE2E1 IL32 TNFRSF10C WNT16 RPS6KA2 IL7 CDC16 TNFRSF11B C3 INSR CEBPB BMP2 MAP3K5 FGF2 NRG1 EREG IL15 PTGES HDAC2 CD55 ANGPTL4 PLAT TNFRSF1B ANAPC5 BDNF HMGB1

Column: jci-136-204909-s141.xlsx-Fig_S2A-CM_markers_Marker_Genes
Genes (831): MARCHF3 TPM1 ADAMTS6 ZNF682 SPEG CCSER1 NREP HSF2 MYOM2 MT-CO1 EPHA7 KLF6 ATP1A1 PEAK1 ANO6 PTPDC1 KIF5B SOS1 SDC4 TMEM263 SLC25A4 PLEC ZMYND8 MYOF GPCPD1 TENM3 LATS2 ZDHHC14 KATNIP KLHL3 MYL3 LAMC1 XIRP2 IVNS1ABP NTN4 UNC45B VCP ZNF385D ASAP1 PDLIM3 GPD1L SYNM MAT2A RASSF4 RANBP17 DCBLD2 ATP8A1 OXCT1 ZNF565 UGP2 RFX7 A4GALT PRSS48 SLC38A2 CTNND2 TMEM117 RPS6KA5 PTPN1 NPAS3 CLIC4 ADAM19 KLRD1 NR4A1 PDE4DIP EVA1C ATRNL1 PDK4 ACTR3 CASQ2 SRSF1 DYSF SPRED1 CGNL1 TSPAN18 PPM1K NCALD LMNA CAT CALM2 FBXL4 NRAP PKIG BCL11A KCNMB2 ANKRD9 LRIG1 SLC6A6 SLC2A13 PICALM SRSF7 ACOT9 CYSTM1 DLGAP4 FBN2 DCUN1D2 HNRNPA2B1 ATP2B4 LRSAM1 UACA TMEM131L PPP1R12B MAPRE2 CDC37L1 MYPN TMEM245 UGGT2 RTN4 ASB11 BDNF CRYAB ITSN2 SAMD4A NOS1AP EIF4B RAPGEF4 BTG1 XIRP1 HIF3A SLC7A1 SH3D19 CCDC93 FLNC EGLN3 GHR TRIM55 SRSF5 CYP2J2 SOCS6 SESN1 SSBP2 PCNX1 AMOTL1 DMPK IQCJ-SCHIP1 GXYLT2 ITPR1 CFAP61 CUX1 SMARCA1 PDE1A LRRC41 GUCY1A1 HBP1 SMC5 LPL SCP2 HEY2 AKAP13 PLIN5 ADGRL2 PNN DHX32 TSPAN9 OAZ2 ASB15 KANSL1 ANKRD36 STK17A SLC4A7 FAR2 INTU FHOD3 CAV1 EIF5B ZNF608 STK38 RND3 FRMD4B UBAC2 PRKACA PPP1R3A FHL2 OGT ABCC1 GREB1 NTN1 NMRK2 FBXW5 KCTD3 PCNT JPH2 ADRA1A ACTN2 BCL6 ANKRD1 SNED1 UBAC1 DOK6 COX20 ABRA SLC16A1 SOBP BTG2 ATOSA SEMA5A DGKH C8orf88 ARHGAP5 NPPB PNPLA7 MGAT5 CORIN ESRRG CTIF RICTOR SERBP1 LRMDA TGM2 MIA2 FEZ2 TECRL CACNB2 PRELID2 AAMDC HSPG2 GRB14 LDLRAD4 CDC42EP3 HERC3 TCAP XPO4 CAV2 LDHB RBM28 SUPT3H FAM20A POT1 A2M EIF4G2 WNT9A KIF26B SSPN CACNA2D3 PXN ANO5 TNNI3K GOLGA8B PDZD2 FGD4 GRK3 TRMT9B PRRX1 GAN SP100 NACA GARNL3 PDE3A FILIP1L ACTC1 SLC7A2 ME1 CRIM1 ARHGAP17 TXNRD1 TGFBR2 LARGE1 TNS1 PRDX6 MCCC2 INPP4B GSAP SKP1 ATP5MG CCN1 TMEM38B GRK5 AUTS2 ACTB RNPC3 SH3KBP1 H3-3B CMYA5 FGF12 SNX13 ZHX2 GNAS MTMR14 NT5C2 ELOVL5 TMEM178B RNF19A PCNX4 FABP3 TPP2 ROR1 MYL6 ARL17B PLCL2 MSN RNF122 SLC25A27 RORA FKBP5 CYTH1 MB PLD1 PLN STX16 PDLIM5 GPNMB BCL2 FOXP2 SPCS3 ZNF407 PLA2G4C SYNJ2 ACTA1 ACACB HRH2 PTPRJ COQ8A BAG3 STOM GRAMD1B RTN3 SHPRH ARGLU1 NIBAN1 USP46 TXLNB CPNE5 ADAMTSL1 TJP2 SDK1 ATP5MC3 ACSS1 CBLB LIMCH1 TNNC1 MOK CPNE4 PALLD NUAK1 SH3BGR GREB1L COLQ OTUD1 HMGXB3 LRRC39 OPHN1 SNRNP70 ATP8B1 DDX24 FUS SYNE1 DISC1 NID2 JUN PPIP5K2 DKK3 MYH9 AASS CDH13 CDK6 CECR2 DLG1 BMPR1A MTR XPR1 RSRP1 JUP MYL2 LGR4 ITGB1 KCTD1 BCKDHB GJC1 IRS2 GABRA4 GRIP1 ATF7IP2 KLF13 ARF4 TUBE1 DGKG ZFAND5 PTP4A3 TMEM116 CYB5R3 PRKAR1A VPS13A BCO2 TMTC1 TNFAIP8 SPHKAP PCOLCE2 HSPA9 SPOP PHF20L1 RCSD1 PHLDB1 KLHL7 TLN1 XRCC4 SPOCK1 ABHD18 PROS1 ANTXR2 PDCD4 HSPB1 MT-CO3 SLC27A1 RNF216 CCDC85A ST3GAL1 EXOC6B YBX3 ITPRIP AP1S2 ATP5F1A ZMAT1 RNF146 COMT MT-CO2 CLGN SLAIN2 ENOSF1 ENAH TPD52L1 FARP1 GYPC COL19A1 RREB1 ZNF208 SPIRE1 RCAN1 SLC16A7 EDA ABLIM3 GPA33 MAP1B CSGALNACT1 ADD3 COX10 NEK10 MYL9 EIF1 HNRNPK THRB SMTN CFL2 SREBF2 NBAS GFOD1 UBXN7 LRRFIP1 SLC25A3 TIMP3 DAPK3 TMEM65 SLC2A12 GBE1 CSRNP3 COQ10A RNF217 SSH2 SH3RF2 ABCA1 AOPEP MAPK4 ARHGAP42 PTDSS1 KIAA1217 PLPP3 FLNB SUGCT MYL12A SHLD2 RIC1 NBN PLCB4 CCSER2 PRKCE ADGRD1 PRP4K NAA16 ATP13A3 GAREM1 MYO1E MYO18B CLIC5 CLK1 BCAR3 MYOT SYNPO SF1 GIPC2 PTPN14 ST3GAL6 SH3RF1 PDE8A PACRG ANKS1A KCNK1 LMOD3 MID1 MAP4 IL1RAP SYNPO2L SLC5A1 ATF1 CLASP2 CYRIB PHACTR1 EIF2AK3 APPL2 USO1 JAK2 STK38L GPAT3 TBX5 CARMIL1 DDR2 FOXO3 RALGPS2 SLCO3A1 MBTPS1 LAMA4 PARVB HECW2 TSPYL2 BRINP3 USP53 RAPH1 VPS37B ITPR2 DPYD MFHAS1 IRAK1BP1 FNBP1L MCL1 TMEM67 EIF3K IFRD1 CALU JAK1 RASSF8 MAOA RUBCN MCC REEP1 CHST7 INTS6 YTHDC1 DAPK2 WEE1 TPCN1 FAXDC2 GRIK2 FOXP1 FGFR1 SMARCA5 CCDC141 CTNNAL1 SYNPO2 NEXN CHD7 COX5A MAP2K1 RAB4A MITF PLCE1 CAVIN4 MTSS1 BACH1 FSTL1 ZNF704 PATJ ACSS2 RRAS2 ABTB2 VCL PIP4K2A MAPT MT-ND3 ADGRL3 HSPB7 ACTN1 TANGO2 PXYLP1 ERBB4 RBFOX1 MPDZ RYR2 HOGA1 TEAD3 CDC42 MYOZ2 C6 VMP1 CCDC107 MAST4 HSPB8 RBMS3 CHRM2 LRRC49 LMOD2 PTGFRN CCDC146 PRR16 DYNC1I1 AGPAT3 MASP1 IER3 ARL15 NAV2 CACNA2D1 MYH7 EPN2 CNKSR3 RETREG1 DDX60L EPHA4 B3GALNT1 UBR4 HADHB CPVL ATP2A2 ITM2B CLIP1 NID1 PTPN3 ACADVL FAM177A1 PNISR PTPRK MYH6 MTHFR FSD2 FLNA CBR4 TGFBR3 NAALADL2 LTBP1 SGCD TNRC6C ACTN4 EDNRA TUBB6 ZNF521 SLC16A10 PPM1L PITPNM2 TNNT1 NACC2 CENPC SEMA4B CYB5R1 HMGN1 HNRNPDL PLXNA4 MGAT4C SHB TRIO ZFC3H1 GABRB1 ARMH3 SLC1A3 UST BICD1 C1orf21 SSH1 C14orf180 AR RBL2 AHDC1 RNF103 MYO18A MFGE8 JARID2 GOLGB1 USP31 IL1RAPL1 TARBP1 FEM1C EPHX2 SLMAP B3GLCT ELP2 FBXO40 SCPEP1 SACS PEBP4 SLC39A10 ME3 FBXO42 NFE2L1 HSPA4 COL23A1 TRIQK ATP1A3 AQP7 POPDC2 PPA2 DGKD USP28 VPS29 TRIOBP SRGAP1 SMPX MSRA FRY ITPRID2 COL4A5 FOXO1 SLC29A1 NLGN1 VEGFB FHL1 DES VDAC2 DNAH11 RGS3 ITPK1 ELF1 NOD1 PAXBP1 ZNF318 TNNI3 ASB18 GPI DIP2C TBC1D1 PDE4B KIFAP3 STIM1 SMYD1 SMYD2 PDE7B CEP192 PTPRE ANKRD2 HMGN3 SLC12A6 EIF5 MTUS1 NCKAP5 ART3 STAT4 ENOX1 MYL7 FADS3 UQCRH CSRP3 GTF2IRD1 TMEM182 RALYL TINAGL1 FNIP2 CCNI PIK3R3 BKGD PLEKHO1 GNG7 DHRS3 EMC10 ZFYVE16 CREB5 ACTG1 ATF4 FMNL2 L3MBTL4 SLC20A2 NDUFV2 UQCC5 DPY19L2 ASB2 PAIP2B DUSP1 CADPS NR6A1 ITGA9 MXRA7 LPIN1 PRICKLE1 ARID5B MAML3 MBNL2 ABCA8 YWHAZ PCGF5 CALD1 JPH1 OSBPL1A MLF1 HIVEP2 ETV1 UBE2H PACS1 MFN2 RHEB VPS13D ETFDH ATAD2 SLC15A4 FAM53B FRMD5 SLC44A1 TMX4 PFKM NDFIP1 DYNLT1 ABCC9 EXT1 COX17 VPS8 RABGEF1 GOT2 STRADB SMARCA2 SMYD3 EEF2K SH3RF3 WDFY3 ACOX1 PKP4 MTPN TSC22D2 TET2 PIR MSRB3 EGF WWOX MYO1D CRY2 FITM2 TNFRSF12A TBX20 ABHD2 NEDD4L BBS9

Column: jci-136-204909-s141.xlsx-Fig_S2D-EC_markers_Marker_Genes
Genes (1006): SLCO3A1 HYAL1 CA8 HSP90AA1 PPM1D LTBP4 ITGA6 RDX HEY1 CD36 GPCPD1 MT-CYB INPP1 PPA1 PHF3 BAIAP2 TSHZ2 PKIG PLCB1 PTK2 PCED1B IER2 FAM177A1 TRIOBP ELOVL5 DACH1 SMAD1 PGM5 ZNF366 USP3 RNF13 AFAP1L1 PLD1 DENND2A PICALM SMAD6 MSRB3 TXNIP PIK3C2A RASAL2 BTNL9 RAMP3 CYTH1 ATP11A EXT1 TBL1XR1 NAV1 CDR2 TMEM233 G3BP1 PODXL INPP4A MTUS1 HNRNPU FTH1 ADD3 RFTN1 LAMA4 NLK MKLN1 FKBP5 PITPNM2 IKBKB RPGR KIAA1671 LPL SMAD7 KLF2 FBXL7 ACSL3 ELMO1 TPM3 RAB8B LRCH1 TEAD1 GSN CAVIN2 YBX3 SDCBP FOXJ3 PLCG2 CNN3 JAM2 C1orf21 GRB10 SKIL LIMK2 DST STOX2 IL4R THBD IFI27 F8 BABAM2 CD81 CSPP1 RGS3 STIM1 TNS1 ULK4 AEBP2 NPDC1 CD9 PRSS23 STAG1 SPTBN1 NRG3 PREX1 SMAD2 ARF1 ITGA9 PPARG PRKX MFSD6 MAML2 ZNF160 YWHAB GAS6 MBNL1 TMEM165 AFAP1 MIDEAS PNN EIF4A1 HES1 IQCJ-SCHIP1 FRMD4B DDX10 KIF1B WDFY3 RRBP1 AIF1L AKAP13 DDX21 SMURF2 HEG1 DENND3 KIAA0232 CAPZA2 PARD3 SIK3 CLDN5 SMAD3 LPP ODF2L RPL5 PNRC1 MBNL2 JAG1 SRPK2 KLHL2 RGCC DGKH PDIA3 MAPK8 CEBPD PDGFB HYCC1 DOCK4 CNOT6L SORBS2 PTMA CDC42BPA TJP1 BDP1 ATP2B4 HLA-DRB1 EPB41L4A BAZ2B KLHL5 MECP2 ADARB1 EXOC6 LRRFIP1 SH3PXD2B MAML3 PCSK5 L3MBTL4 DOCK6 MAPK14 ANKS1A OXR1 ERC1 NPTN COL4A2 CHST11 PTPRG DICER1 OGT SUN1 NOSTRIN PUM3 ANXA1 MAP2 GARRE1 RAC1 GYPC DDIT4 PXDN ZDHHC17 CCDC91 FLT1 CRACDL WNT2B ATXN3 EPAS1 CTTNBP2NL ZNF385D MYO5C NFKBIA ANO2 TMCC3 DOCK1 IGF1R RASIP1 TANC1 NAV3 TPST1 RORA SLC30A7 LRP6 CLEC1A CMSS1 GMDS CEP85L MECOM CC2D2B SGMS1 TMTC2 STK38 MGLL SLK MPPED2 CAMSAP2 FRMD4A SRSF7 UBE2E2 MDFIC FBXO34 MRTFB KIF13A TSC22D1 PARD3B PLXNA2 SGK1 ENG ERG SREK1 SOS2 DAAM1 ZDHHC14 EPB41L2 FYN HMGB1 TGFBR2 YME1L1 TPM1 HERC1 ANXA2 ZNF800 OSMR SRGAP2 SETBP1 DUSP1 TRPM7 CTDSPL EEPD1 NR2F2 PALD1 NEDD9 PKP4 WDFY1 NFE2L2 EBF3 KDM7A ELK3 EPN2 TNFRSF10D HIVEP2 TIE1 ABCB1 NFIA RFX3 CA4 NAV2 CD74 TPT1 MAGI1 VIM ZFAND5 CAPN2 TMSB10 ADIPOR2 RDH10 GRK5 CRIP2 CCSER2 FARP1 HDAC9 CFAP161 SPCS3 SPRY1 CD109 NCOA3 CDC37 COL4A1 PIK3C2B RASSF1 CCNI MT1X ITGAV VEGFA CSGALNACT1 TRAK1 AKAP12 SCFD2 ACTN1 BBS9 AGPAT4 NUP214 AHCTF1 ANO6 SULF2 ATP8B1 KLHDC10 ARHGAP29 SESTD1 TUSC3 ADD1 DTNA ATOSA BHLHE40 EPB41L3 KANK3 SWAP70 TGFBR3 IGFBP7 PTPRB ATP8A1 PTPRK TBC1D1 SENP7 SPECC1 MARCHF3 KLF6 SYNCRIP DNM3 H3-3B RASGRP3 SDCCAG8 FGD4 NALF1 VWF TMEM184B PITPNC1 TLN2 RNF4 ITGA10 XPR1 QKI TPK1 POSTN BPTF YES1 WARS1 MEF2C KCNN3 PTBP2 RPL41 KALRN PTPRM LIMCH1 PIP5K1C STK10 PPFIBP1 OSBPL1A SH3D19 ENSA CEMIP2 GBE1 TBC1D15 ABLIM3 SLC38A2 RBMS1 SEMA6A MERTK CDC42EP4 FRYL CENPC HIPK3 DDX3X ST6GAL1 TDRD3 MTHFD1L EMP1 PDE10A FNIP2 CELF2 SCFD1 RAPH1 RNF130 SPRED2 PDLIM5 SNTB2 PLEKHG1 PRRG1 SH3BP5 MT-CO3 TLN1 RGS6 HECW2 SH3RF3 IGFBP3 SRP14 TBC1D9 CRYBG3 STC1 HDGFL3 CD58 AAK1 CARD8 FKBP9 VEZT APBB2 ATP1A1 EML4 SRSF10 RNF144A CD99 MCC AHNAK ZFYVE28 PRCP JARID2 DLG2 FOXN3 MYO1D COBLL1 FERMT2 EVI5 TCIM DAB2IP JDP2 NXN STARD13 LARGE1 IFITM3 CALCRL TNNT3 MYL6 PLPP3 HNRNPF SH3KBP1 STARD9 HPCAL1 ITPR2 CDK6 DIPK2B PPP2R2A IGFBP4 FCHO2 HNRNPR MEF2A ST6GALNAC3 SH2D3C MALT1 PMM2 S100A10 PLSCR4 PDE7B DEK PLCL2 CTNNBIP1 MCL1 TFPI PDLIM1 BNC2 SAMD12 ACACB RIN3 DLC1 AGTPBP1 SLC4A7 RABGAP1 SYNJ2 ST3GAL1 ZHX3 LAMB1 GNB4 DPYD FABP4 AOPEP RNF19A PELI2 EEF1A1 UACA WIPF1 ENTPD1 RALGAPA1 MLEC AGAP1 IGSF9B HNRNPDL SNRK NDEL1 DISC1 CAP1 BCL2L1 ENAH PRKD1 ADGRL2 SORBS1 PCDH17 SSH2 CTIF MTSS1 GLS CLIC4 INSR ZBTB46 PTPN14 ADAMTS9 CHSY3 MSN CD300LG SNRNP70 ITPKB TBCD ARFGEF2 MYO1E NHERF2 BACH2 PCCA SEMA3G B4GALT5 FOXP1 CAMK1D HLA-E ITGA1 SH3BGRL2 CHD7 RPL13 JUND CORO2B ATP2B1 CACNA1C HSPG2 PAXBP1 EPHA4 ABCG1 RAPGEF1 IGF2R COL18A1 CERK PDE4D ARGLU1 CALM2 TNXB SNED1 ADAMTS1 PDZD2 MYCT1 VGLL4 EGFR MT-ND4 RUNDC3B EIF1 CD59 BCR SEC14L1 PPP2R5C HNRNPD CD46 FABP5 SYNPO TEAD4 ADGRF5 CTNNB1 UNC5B APOL3 MLLT3 VPS37B GLG1 SIK2 EXOC6B SS18 MAP4K3 PLPP1 CCSER1 KIAA1217 FOXO3 AQP1 TMSB4X ICAM2 CAMK2D ROBO4 LPCAT2 TSPAN14 PARVB CLIC5 TIMP3 HNRNPK FEZ2 NASP RPL11 COL25A1 NAMPT SHANK3 PACSIN2 MAN1A1 ATP13A3 ARHGEF7 ITPRID2 VAV3 CYTH3 DIS3L2 REV3L RAPGEF5 ARHGAP17 CD55 ATF7IP2 TMBIM6 NCALD SLC2A3 MYRIP MSI2 LRMDA CORO1C PON2 SRSF3 RNASE1 GFOD1 PTPN5 PABPC1 ZNF438 NRP1 DDX5 EPHB4 ZNF423 FGFR1 ZBTB38 SLC25A37 CPD MCTP1 FILIP1L CDKN1C MYO10 PHF20 PHACTR2 TMEM63A EHD4 THSD7A TUBB6 IL1R1 RNF144B DOCK9 TAF1D HDAC4 DYNC2I1 PPP2R5A C2CD5 HIBCH IL6ST TJP2 NDRG1 ABCC4 PELI1 ACBD6 DNAJC10 A2M TRIM2 ITM2A SLC9C1 FOSL2 EGFL7 ARHGAP31 RBMS2 IP6K2 IQSEC1 VPS13A HMCN1 H3-3A IGFBP5 NEURL1B ITM2B FRY HIF3A SOX18 HYAL2 GSE1 RIN2 IFNGR1 XAF1 APOLD1 NR3C1 RPS2 HMGN3 SHE ANAPC5 PRKAR2A EXOC2 CDK19 FZD4 B4GALT1 MMRN2 SPPL3 FN1 LSS SLCO2A1 MPDZ CPNE8 NFIB PDE2A LDB2 LPAR6 RAPGEF4 FLOT1 ARL15 KPNB1 RABGAP1L CREB5 AFDN JUNB LARS1 FMNL2 HIP1 CCDC85A IMMP2L INPP5D BBX LMNA NRIP1 SH3PXD2A FMO2 MT-ND5 LNX1 KLF9 ABL1 STIM2 WWOX SPARC DIAPH2 PLCB4 PBX1 RPL10 CASD1 KIAA1549 CAST FUS ETS2 CDK17 CBLB TPST2 ZEB1 CCNL2 FNDC3A ARPC1B B2M CFH SNTG2 ITSN2 CDH13 PML TGM2 FLNB UTRN SEPTIN7 TBC1D8 CXCL12 YAP1 MGP WWP1 BAZ1A SPRED1 UBC NCOR2 SPAAR CAV1 ARHGEF3 HERPUD1 TM4SF1 EGLN1 HIPK2 NAA15 MT-ND1 JCAD IFI44L RAI14 MIB1 ZFP36 PIP4K2A ELP4 PPP1R12A DIP2C NEBL RBMS3 RHOB RAMP2 REEP3 SIDT1 STXBP1 MT2A PARVA HDAC8 WWC3 FAR2 CD93 SPATA13 KIF13B SSH1 CMIP ZNF704 FAM168A CPLANE1 NPEPPS EBF1 NEK7 TSC22D3 WWC2 MAST4 RPH3AL TSPAN9 MCF2L TMTC1 ADAMTS6 CLEC14A TRIM44 SNX9 CRIM1 UBE2H WNK1 ZFPM2 LIFR TPO MCU TSPAN18 RANBP17 TM6SF1 STOM FBN1 FRMD3 ACTB DLL1 LTBP1 BMPR2 PRDM16 BTG2 AUTS2 CHIC2 CACHD1 SIPA1L2 TET2 PALM2AKAP2 GNAS MGAT5 CMTM8 PTPRE ABLIM1 PSD3 PXN BCLAF1 PDCD4 ARHGAP26 TTLL5 PRKDC GOSR2 CHN1 MGAT4A PALMD OSBPL5 CCNL1 ZFHX3 DIAPH1 IFI16 NOTCH4 ENDOD1 NUCLEOLIN SGIP1 IRAK3 ITPR1 COL15A1 ATXN7L1 RPS6KA2 GALNT1 UBA6 NFKB1 RHOJ NCOA7 F2RL3 GABBR1 AHI1 LYST ABR RSRP1 SMC5 RAP1B IFNAR2 ASPH ACTG1 TNFRSF1A VEGFC ACTN4 EEA1 PHACTR1 MT-ND2 OXNAD1 RAPGEF2 CTBP2 EIF4A2 GALNT18 DENND1A ARMH4 RUNX1T1 CSNK1G3 SOS1 RNF115 SRGN NAP1L1 ESYT2 SSBP2 MDM4 DELE1 FAT4 TPM4 PTTG1IP CNKSR3 WDR7 SUSD6 TNRC6C ST8SIA6 CCDC50 MAP4 TINAGL1 PPP1R16B SYN3 TAGLN2 SYNE2 LHFPL6 ADAM15 RGS12 PKD2 PAPSS2 ECE1 FOS RALGAPA2 TCF4 FBLN5 PRKCE GLIS3 ATR FAM219A TANC2 PLVAP ANXA3 CPAMD8 RAPGEF3 PRKCH PKD1L1 CHSY1 LIMA1 CRTC3 PRAG1 RASGRF2 ETV6 PCNX1 HLA-A ANKRD36B HLA-C CD34 NUAK1 PLEKHA1 RPS28 SH3RF1 ATOH8 SCMH1 ITGA5 CCNY DCLK1 FMNL3 COL8A1 NCKAP1 EFNB2 SPAG9 PIK3R3 NUCB2 HSP90B1 PECAM1 FUT8 CLMN CDK14 LRRC8C ANKRD28 NRP2 ZNF251 MYO6 TACC1 TCF7L2 SBF2 SSBP3 HLA-B KMT2E FAM135A SMARCA2 ZNF521 SRGAP2B HSP90AB1

Column: jci-136-204909-s141.xlsx-Fig_S2G-FB_markers_Marker_Genes
Genes (1205): RPS6KA2 FRY ODF2L SELENOF AFDN BCL2 TGFBR3 CRIM1 DLC1 POSTN RAD51B FLI1 ARHGAP18 REV3L MSI2 DPY19L3 NDRG1 RFTN2 PHLDB2 ARHGAP42 CCNI EPS15 PCOLCE COG3 GPR173 BGN ADAMTS19 ARL17B PPP3CB RUSC2 COL21A1 SLC35D4 PLAC9 MAP2 EGLN3 RHOA TAF1D PTBP3 WLS YBX3 KDM6A COL5A3 OPHN1 TEAD1 GATA6 CNN3 HERC1 PDZD2 KLHDC10 ARGLU1 DOCK10 ANTXR1 CCDC144A LRRFIP1 TRIO CRYBG3 ACBD3 CEP126 EEA1 MPZL1 PLCE1 MEF2A GLUD1 PDLIM3 C6orf89 SLC10A7 CBFA2T2 MAP4K4 DLGAP1 NCOA2 AASS SPSB1 SGIP1 BTBD7 LOXL2 PLA2R1 ZFP36L1 STOX2 ESYT2 TMEM144 MID1 KLF12 YWHAZ FAM13A ADIPOR2 COL6A2 PDLIM5 SMC6 CMYA5 FAT4 BRWD1 PALM2AKAP2 MBNL2 SLC20A2 RNF24 MT-CO2 YTHDC1 MTX2 LIMD1 JUND PLEKHH2 OSBPL6 KCNMB4 ABCA8 MAP3K4 IL16 MRTFA SLC2A13 ERGIC1 EPAS1 SLAIN2 PSD3 SLC39A10 SCN7A KANK2 FN1 CYBRD1 GK5 MXRA5 RNF144A NNMT ABHD2 PRKAG2 ARHGAP24 FAM168A EHBP1 RHOJ RALGAPA2 ZFAND5 GRAMD2B P4HB LHFPL6 HK1 MORF4L2 PODN SEC13 SMURF2 FREM1 BACH1 SEPTIN7 LMCD1 TIMP1 FLNA PDGFRB APC SKIC3 RNPC3 NOVA1 SMG6 SDK1 LRP1 IMMP2L PXDC1 MRC2 ABLIM3 GHR SH3PXD2B RHOBTB3 RGMA PHACTR2 PLD1 MRPS5 NFKBIA PPP1R21 DIO2 AMOTL1 PTPN13 CST3 MCC PLPP3 STK17B MAP4K3 NAV3 STEAP4 DOK5 SIL1 PGM3 KHDRBS3 AXL ADGRB3 ARL15 DLGAP4 HLCS BRAF ACTG1 TCF4 AUH PLA2G5 PREX2 PDE7A SH3KBP1 MT-CYB CALCRL PUM3 NEO1 SERPINE2 SOBP ZNF516 PDSS2 OSBPL10 ATP10A PTPRK LUM SRP19 STK38 STAM2 MTCH1 TRPS1 IFNGR1 IP6K2 CILP MOXD1 SMAD3 QKI RICTOR MB21D2 BMP5 BHLHE40 PI16 PTEN EGFR DPP8 CERS6 PDE3A PRH1 EPB41L3 R3HDM1 ITGB5 PDIA5 GRB10 PTPN12 GLIS3 TRPC4AP GULP1 TPCN1 RARS1 COL1A2 PDE1C FBN1 EXT1 SSBP2 MAN1A1 TBC1D23 ANO6 SSH1 TPM4 CREB3L2 TGFBR2 PPP4R2 ADAMTSL3 PBX1 HS2ST1 YEATS2 SORBS1 MXI1 ACTR3 PID1 ACACA STK38L DAB2IP CHSY3 DAAM1 CFH CDR2 PARVA PMM2 XIAP TENM4 UBAP2 GALNT7 MICU1 PLCL2 PRKACB CREBRF SNED1 ANTXR2 CSTF3 SEC24D NT5C2 GPCPD1 IGF1 ACSM1 GFPT2 SRRM2 UST KAZN DYNC1H1 TSPYL2 GAB1 ANO10 RFTN1 GNAQ RFX3 OSMR FHL1 RNF217 ABCA9 MYH9 CGNL1 AGO2 TBX15 ELL2 RBMS3 INPP4A SLIT3 STON2 PROS1 CNTN4 MAP3K20 CEP170 HMGCLL1 TNS2 ST3GAL1 SOX5 BMERB1 DOCK7 TSHZ3 ECM2 PDE4D PAPPA VPS53 RAPGEF5 USP54 PXDN REEP3 NTM NOTCH2 EVL NGLY1 NTN4 SEPTIN2 LMO4 KIF5B LDLRAD3 GPC6 SYTL4 CFLAR APOD LIFR PLCB1 SPRY1 TOP1 TRAF3 CTIF NRXN3 NOX4 KCNT2 AOX1 NFAT5 DLG1 FOXP2 CALU CLSTN2 MYH10 FHL2 PTGFRN PEAK1 MITF TBC1D12 NCOR2 SERINC5 MTUS1 KLF3 SPG7 ZDHHC21 CLMN LMNA GOLGA2 TNS1 SEPTIN6 COPA FGF7 UACA KPNA3 FUT8 TMEM132C GOLGB1 SLC41A2 DNM3 PRKN DPT JAK1 BMPR2 MAGI1 FRMD6 HBP1 TBL1XR1 CALCOCO2 OGN LMO7 CSGALNACT1 CDK6 RBFOX1 AHNAK STK39 SEC22A JAZF1 FARP1 THRB KATNBL1 NRP1 ABCA6 ATF7IP SEC24A FAT1 ITSN1 REPS1 CAB39L TRIM22 ZYG11B PPP3CA OSBPL8 RSU1 TBC1D2B STAG2 TTC27 CLMP GMDS JADE1 ABLIM1 SHROOM3 IPO7 SUPT3H DDAH1 NAP1L1 CMSS1 WASF3 ZNHIT6 HEYL PHF3 MAGED1 ADAMTS5 PDGFRA ACTN1 MT-ATP6 REEP5 HIPK3 FTH1 COL15A1 MAST4 LRRC4C ARL5A AGAP1 TGFBR1 ACSS3 RBMS1 CEBPD FOXK2 IQSEC1 TULP4 TNRC18 TPP2 SPARC ATOSA DECR1 MOB3B NPLOC4 STXBP6 NREP GLS FAM114A1 PWWP2A ACSL1 TANC2 ITGB1 LUZP1 COG6 ZBTB20 MAP1B PCSK6 ADAMTS6 GSN ADD3 STX8 MAPK8 PCDH9 ASAP2 STOM C11orf58 CAMK1D VCAN FILIP1L MARCHF6 EGR1 RBM33 ASPN GLI2 TRIOBP CLOCK TSC22D1 FBXO42 RND3 SCFD1 WDFY3 COPB2 THBS4 AGPS LAMA2 CHFR GATA4 RB1CC1 NHSL1 FMNL2 PMEPA1 PHACTR4 NCOA3 NEGR1 ARHGAP26 UGGT2 VKORC1L1 C1orf21 TOP6BL ANK2 VIT DCN ZBTB16 SF1 RAP1A CD34 KLHL24 PTPDC1 RPS6KC1 THBS2 ABI3BP ATP2B4 GARRE1 ZEB1 MPRIP UBE2H COL5A1 PRMT2 SIPA1L3 ACTB SGMS1 GAB2 KCNS3 PPP1R12B PURA PLCB4 ST7L AGMO CHSY1 RAB31 RNF19A MAST2 LSAMP C7 EMILIN1 ANO1 PKP4 LDLRAD4 SMIM3 FNDC3B CDK14 RHOT1 PCSK5 GLUL LAMB1 COL4A4 CTTN PCGF5 IBTK UBXN2A PTPN14 VAV3 SDC2 HDAC4 SYNE1 AFF1 MAML3 TXNIP ABCA1 TBC1D1 DPYSL3 RAB6A ARHGAP21 TSC22D3 JMJD1C RAP1GDS1 MKLN1 CRLS1 RNF115 C1R MARCHF3 MGAT5 SULF1 GNB1 GPM6B DOCK5 PDGFD COL12A1 RUNX1 CACHD1 LRP6 MAMDC2 CPEB3 SEMA6D PLS3 MACF1 CPNE8 TMEM65 TTC21B DPYD KANSL1L SESTD1 GALNT10 AKT3 VIPR2 CREB5 PTPRS ARHGAP22 FSTL1 NPAS3 NLGN4X RGL1 VMP1 MBNL1 CCND3 PIP4K2A CD55 PPP2R3A DGKH FAM171A1 SCFD2 TMEM39A TMEM108 ARRDC3 SRBD1 ADH1B SNX24 WASF2 TTC39B CERS5 CTNNB1 MTSS1 CUL3 MUSK C1RL GPR135 MN1 EMP1 APBB2 SLC20A1 PNRC1 COL6A6 TLCD4 LGR4 NIBAN1 MSRB3 AFAP1 DCLK1 CFD CLIC4 LRRC17 MRTFB ZFP36L2 SOS2 FRYL ZFP36 UGP2 DIAPH2 NPAS2 ZMIZ1 SH3RF1 NKAIN3 TTC3 ACTN4 WIPF2 OGFRL1 PXDNL CDK8 WBP1L SMURF1 PWWP3A BCL6 ATF6 MXRA8 IGFBP5 ANXA1 TRPC1 SPATA6 COL18A1 ADGRL3 ALDH1L2 HIF3A TBX20 CNOT6L SEMA3C MFAP5 ID3 NRK PRKG1 AEBP1 TIAM2 PLA2G4A YAF2 INTS10 DDR2 BTG2 EFEMP1 ABCA5 CCDC171 PLEKHM2 PTPRG IRAK3 DENND4C PDE4B SEC22B ADAMTS2 STAT3 PRR16 PCNX1 PAG1 TIMP3 NEDD9 PTGIS FBLN1 FKBP10 MAN2A1 TAGLN DHX15 ST8SIA1 SLC9A9 LARP4 COLEC12 PDS5B SND1 MTHFD1L CCM2 CADM1 FHIT PDE7B WTAP ITGA1 TNXB RYR3 MCU ADK TPD52L1 ALDH1A2 MBP SESN3 MTA3 RTN3 BTBD3 PAN3 RRBP1 ECHDC2 SREBF2 FBXW8 MYO1B MT-ND3 SYNPO2 CEP112 RAB2A DOCK4 SSH2 HDGFL3 ZKSCAN1 TFPI ANXA2 KANSL1 CAPRIN1 MYCBP2 IGFBP3 MYO9B RNF146 TNFAIP6 XPO1 HM13 DLG2 LRRK2 CDH13 LAMA4 PCOLCE2 MDFIC FMO2 PLOD2 SEC31A CCDC80 DSTN SYTL2 FOXO1 ARHGAP10 ASXL2 USP47 ATP11A PCSK7 PIAS1 GDI2 KCNMB2 ANXA11 COL16A1 TBX18 DNAAF9 CHST7 ZNF618 CACNA2D1 NCALD AFF3 RORA MT-ND4 PTP4A2 AZIN2 SKIL CPED1 SMOC2 SPIDR NID1 TTC7A CSNK1G1 NPHP3 CCN2 THUMPD1 NBAS CTDSPL UBR5 EIF3E BICD1 MLXIP FOXO3 LUC7L2 ANKRD6 COLGALT2 SRGAP2 SH3PXD2A RASSF4 ATXN1 KCTD3 PALLD PRRX1 UAP1 IL1R1 SMIM14 SNCAIP SLC8A1 BNIP3L RNF121 SUPT20H PLEKHG1 SLC25A13 SHLD2 ZBTB1 ZBTB38 CCDC6 ARID1A ZNF521 SH3BP5 MMS19 STAT2 AAK1 SLC22A15 HYCC1 KALRN IARS1 SH3RF3 NFIB INSR ATP2C1 IL6ST TGFB2 DNM1 SAMHD1 PHIP KIAA1217 MME WWTR1 CHD9 MAP3K5 CLTC ETV6 CBLB USP53 AKAP12 TNS3 DGKI SPTAN1 SDCBP BNC2 PACS1 EDIL3 VPS45 NDUFS1 LHFPL2 CELF2 GXYLT2 PRICKLE1 CSRNP3 ENAH PER2 PDLIM1 EVI5 GALK2 SPON1 DENND1A DYNC2I1 KIF2A PARD3B ICA1L PLD3 ADAMTS1 ATP1A1 MT-CO1 TIPARP PITPNB KIRREL1 GUCY1A1 FAP SERPING1 ANXA4 SPON2 PKD1 VCP SLC44A1 FGF14 SPECC1L COL3A1 FAM120A ANKRD36B GPATCH2 TFDP2 TNC ABCC9 PACSIN2 LTBP3 N4BP1 PTBP2 PCNX4 ATXN10 SPATS2L VPS8 ADGRD1 NFIX OLA1 FRMD4A TMCC1 MEIS1 SPRED2 DICER1 PDLIM7 PPP1R12A ARSJ ST3GAL4 TUBB6 IGF1R COL14A1 NLK ARHGAP29 COL4A1 MECOM CSNK2A1 TANC1 NAMPT FGD4 GNA14 HEG1 CALM2 PDIA3 PBRM1 ADCY9 FBLN2 MCL1 LTBP2 HNRNPA2B1 PRELID2 SVIL TMEM263 TMEM131L SRPK2 TRAPPC12 ITIH5 DSE NAV1 TNKS TCAF1 NFKBIZ HTR4 XAF1 NFASC JCAD MAP4 UNC5B HIVEP1 ELF1 FLRT2 NIPBL RUNX2 USO1 POU2F1 TC2N SKP1 COL4A2 NEURL1B GTF2F2 F2R COBLL1 RANBP17 GALNT2 EML4 MGST1 RBPMS ANKRD44 CENPC C1S HDLBP MEOX1 KCTD9 SRGAP1 MED13L SERPINE1 ENG KLF9 KIZ SPECC1 ROBO1 MT-CO3 TNFRSF19 JUNB GLCE TMEM87B LARP1B EIF4G3 FNBP1L ENC1 FAM193B DPYSL2 IL1RAPL1 ANKH PRDM5 ECE1 CLCN3 PPM1B TIAM1 RIC1 NFE2L2 MSN GPR107 RHOBTB1 PLXDC2 ABCA10 SKI LONRF2 NCK2 SLC35B3 SAT1 RBL2 CACNA1C MATN2 PMS1 EIF1 FANCC COL1A1 SAR1A HECTD2 PKNOX2 TPST1 EIF2B3 ATP1B3 PHF20 COPB1 SCMH1 ITGB1BP1 HSP90B1 MICAL2 ATP10D FIGN CBR4 USP48 STAU2 DENND5A ITGAV ARF4 CARMIL1 ITPR1 GEM RPRD1A SFXN1 SSX2IP KLHL13 GOLGA3 TIMP2 PITPNC1 MYO1D SYNJ2 POLR2J3 KIAA0319L CENPP SLC25A43 LIMS1 DENND4A PDE10A TRAK1 TNPO3 CSGALNACT2 NOD1 SRPX2 NR4A1 SNTB1 SAMD4A PIK3R1 UTRN HMCN1 SLC16A12 CDH11 PTPRT ITGA11 GFPT1 TMEM117 SIK2 PRDX6 TPM1 ATP9B SPOCK1 HIVEP3 KLHL28 LIN7A SHTN1 RFX7 XRN1 APPL1 NBEA EIF2A LASP1 EEF2K SERP1 CNTRL COL4A3 ENOX2 ARID5B LPCAT2 FMNL3 FKBP5 TVP23C ACSM3 NCAM2 CCDC146 CEP350 ZNF704 ABCC4 PLPP1 SEC23A RABGEF1 AOPEP LRCH1 PDZRN3 VIM WDR41 ELN FOXK1 EBF1 FOS COL8A1 ATP13A3 DMD SPAG9 AKAP13 KIAA1755 SASH1 PIK3CA EDNRA ZFAND3 SPCS2 LDB2 TACC1 ARHGEF40 PTPN9 COL24A1 GBF1 ADGRL2 ADNP HMCN2 SEPTIN11 IPO9 EIF4A1 ZNF652 ANKRD10 RBM3 ARMC9 ITGA9 MYOF AHCYL2 STARD13 SGCD LAMC1 FGFR1 PDXDC1 CCDC88A RAB8B SPARCL1 NSD1 SPART THSD4 MGP ZFHX3 RNF152 PDE5A ATRN CYP1B1 SHROOM4 RAI14 ERRFI1 RAP1B ILK LOXL1 ZNF423
